Gene lists read by software from the paper's tables and supplementary files (Rummagene). Names were converted to human gene symbols, whatever the organism studied; row order is not kept.

Genes (6): DAAM2, DKK2, DKK3, DKK4, SFRP4, SMAD7
Column: v1.xml-Table_2-gene

Paper: PMC3940366
